Paper: PMC6619604
Source: Rummagene, which extracts columns of genes from supplementary tables. Genes are given as human symbols even where the study used another organism, and not in the table's order.

Column: pone.0212382.s007.xlsx-Sheet1-ORF
Caption: gene was one of the high-confidence hits for PGRN from this experiment (Fig 1C) (**S1 Table**)  List of top 25 SILAC hits from PGRN IP in BV2 cells (heavy: Control cells; light: Grn-/- cells).(XLSX)  Click here for additional data file
Genes (256): ABCF1 ACACA ACTB ACTBL2 ACTC1 ACTG1 ACTN4 ACTR2 ACTR3 ADSL AHCYL2 AHNAK AIMP1 ALDH18A1 ALDH2 AMPD2 AP1M1 ARPC2 ASNS ASS1 ATP1A1 ATP2A2 ATP5F1A ATP5F1B ATP5F1C B2M BTK C1QC CAD CARD11 CC2D1B CCDC22 CCDC88A CCDC88B CCDC93 CCT2 CCT3 CCT4 CCT5 CCT6A CCT7 CCT8 CLTC COPA COPB1 COPB2 CSDE1 CSNK2B CTPS1 CTSD CTSK CUTC CWF19L1 CYFIP2 DARS1 DCTN1 DDX1 DDX17 DDX3Y DDX5 DHX15 DLST DNAJA1 DNAJB11 DNM2 DNPEP DOCK2 DYNC1H1 DYNC1I2 EEA1 EEF1A2 EEF1D EEF1G EEF2 EIF2S1 EIF2S2 EIF3A EIF3B EIF3C EIF3E EIF3F EIF3G EIF3I EIF3L EIF4A1 EIF4A2 EMD ENO1 EPRS1 FARSA FASN FCGR1A FCGR2B FCGRT FLNA FLNB GBA1 GFPT1 GIT1 GLUD1 GOLGA4 GRN GSN H1-3 H2AJ H2BC9 HDLBP HK2 HNRNPAB HNRNPU HSP90AA1 HSP90AB1 HSP90B1 HSPA2 HSPA5 HSPA8 HSPA9 HSPD1 HTRA2 IARS1 IMMT IQGAP1 KARS1 KIF5B LARS1 LCP1 LDHA LGALS1 LMNA LMNB1 LONP1 LRPPRC MACF1 MCCC2 MCM2 MCM3 MCM4 MCM5 MCM6 MCM7 MMS19 MRPL12 MRPS22 MSN MTHFD1 MVP MYBBP1A MYH9 MYL12B MYL6B MYO1E MYO5A MYOF NARS1 NFS1 NSUN2 NUCLEOLIN OGDH P4HB PABPC1 PACSIN2 PCBP1 PCK2 PCNA PDIA3 PDIA6 PFKL PFKP PHB2 PHGDH PLAU PLCG2 PLEC PLEK PRDX1 PRMT1 PSAP PSMC2 PSMD2 PTPN6 RAB3GAP2 RABEP1 RACK1 RARS1 RCC2 RNH1 ROCK2 RPL13 RPL14 RPL18 RPL24 RPL27 RPL4 RPL5 RPL6 RPL8 RPLP0 RPS11 RPS13 RPS16 RPS18 RPS20 RPS21 RPS3 RPS3A RPS5 RPS7 RPSA RRBP1 RRP12 RUVBL1 RUVBL2 SAMHD1 SEPTIN11 SEPTIN7 SEPTIN9 SGPL1 SHMT2 SLC25A5 SLK SMC2 SND1 SNX1 SNX2 SNX5 SSRP1 SUCLG1 SUPT16H SWAP70 TCP1 TFRC TLN1 TP53 TPI1 TRAP1 TRIM21 TRIM28 TUBA1A TUBA4A TUBB TUBB3 TUBB6 TUFM VARS1 VAV1 VCP VIM VPS13C VPS26A VPS35 VRK1 XRCC5 YBX1 YBX3 YWHAE YWHAZ
